Gene lists read by software from the paper's tables and supplementary files (Rummagene). Names were converted to human gene symbols, whatever the organism studied; row order is not kept.

Genes (6): CCL1, CCR8, GAPDH, IL17A, IL4, IL6
Column: fimmu-10-02346.nxml--Genes
Caption: of IL-1β, IL-6, IL-17A, CCL1, CCR8, IL-4, and glyceraldehyde-3-phosphate dehydrogenase (GAPDH) are listed in **Table 4**  Primers used for real-time PCR analysisIL-1βIL-6IL-17ACCL1CCR8IL-4GAPDH

Paper: PMC6843072
